Paper: PMC9052547
Source: Rummagene, which extracts columns of genes from supplementary tables. Genes are given as human symbols even where the study used another organism, and not in the table's order.

Column: 12974_2022_2458_MOESM1_ESM.docx-0-Gene
Caption: universal cycle conditions. Primer sequences can be found in the Additional information (Additional file **1**)  Additional file 1: Table S1. Primers used for qPCR
Genes (10): HMBS, CCR5, KLF4, HPRT1, IRF4, CD86, CCR2, MRC1, CD38, RETNLB
